Paper: PMC10897382
Source: Rummagene, which extracts columns of genes from supplementary tables. Genes are given as human symbols even where the study used another organism, and not in the table's order.

Column: 44319_2023_54_MOESM1_ESM.pdf-4-Unnamed_0; 44319_2023_54_MOESM1_ESM.pdf-5-Unnamed_0
Genes (20): ARHGDIB, CD9, COL18A1, COL1A2, CRIP2, ENG, FAM162B, GADD45A, HCFC1R1, ID3, IGFBP2, IGFBP5, ITM2C, LGALS3BP, PTN, RGS5, TGFBI, THY1, TPPP3, WFDC1
